Gene lists read by software from the paper's tables and supplementary files (Rummagene). Names were converted to human gene symbols, whatever the organism studied; row order is not kept.

Genes (28): AKT1 AR CASP3 CCND1 CXCL8 EGF EGFR ERBB2 ESR1 FOS HMOX1 IL1B IL4 IL6 JUN MAPK1 MAPK8 MMP9 MPO MYC PPARG PTGS2 RELA SIRT1 STAT1 TNF TP53 VEGFA
Column: ECAM2022-8350218.pdf-4-Symbol

Paper: PMC9747318
